Paper: PMC4419265
Source: Rummagene, which extracts columns of genes from supplementary tables. Genes are given as human symbols even where the study used another organism, and not in the table's order.

Column: SCI2015-792843.nxml--LSB_S_F8_LSB_S_F8_CHIR; SCI2015-792843.nxml--Unnamed_4
Caption: can be evaluated. The proteins with the top ten relevance scores are shown in **Table 1**  The ten proteins with the highest relevance scoresMETTL14METTL3GLRXPOLR2IEFEMP2MRPS34GTF2F2FAM124BSTYXL1SEPT10
Genes (6): EFEMP2 METTL14 METTL3 MRPS34 POLR2I STYXL1
